Paper: PMC11575303
Source: Rummagene, which extracts columns of genes from supplementary tables. Genes are given as human symbols even where the study used another organism, and not in the table's order.

Column: bmjopen-14-11-s001.pdf-2-S18
Genes (6): RPS25 RPS21 RPS24 RPS19 RPS20 RPS23

Column: bmjopen-14-11-s001.pdf-3-S26; bmjopen-14-11-s001.pdf-8-S26
Genes (5): HTR1E RPS29 RPS28 FAU RPS27

Column: bmjopen-14-11-s001.pdf-6-S16
Genes (5): RPS20 RPS21 RPS18 RPS17 RPS19
